Gene lists read by software from the paper's tables and supplementary files (Rummagene). Names were converted to human gene symbols, whatever the organism studied; row order is not kept.

Genes (169): SFR1 POLG NUDT1 UBE2T POLE3 FANCM SMARCAD1 MUS81 XRCC2 ATRX VCP PPP6R3 TINF2 ERCC8 FANCI CDC25A MLH1 PARP2 INO80D POLE RPA2 PER2 BRCA2 PIAS1 DAXX PARP4 CUL5 PIAS2 POLD3 UNG SLX4 COPS6 RAD54L TRIM28 XRCC1 RFC5 EME1 LIG1 PPP4R1 PRMT6 ALKBH3 TYMS COPS8 MGMT PIAS3 DDB2 CTC1 WDR48 UBE2B NEIL1 UBE2A NABP2 FANCD2 POLE2 CCNB1 ACTL6A WEE1 TERF2IP MYBBP1A FANCL MDC1 POLR2L INO80C LIG3 RAD18 KAT5 DNMT1 RMI2 CETN2 POLR2A ATXN3 TIMELESS NABP1 GADD45A BRCA1 KAT2A RECQL SMG6 UBA1 TIPIN UPF1 BAZ1A FANCC CCND1 SMARCAL1 FAAP24 SOD1 MPLKIP SMC2 XPC BTG2 XRCC4 TDG ACTR8 ERCC6 POLN MSH6 WRAP53 EXO1 TOPBP1 MMS22L ATRIP CRY1 UBE2V2 TEP1 ARID2 SUMO3 RAD51 CDK4 ATR RAD51B NCAPD3 TTI1 SMARCD1 SMC5 MBD4 HUS1 FEN1 CHEK1 CRY2 NCAPH NSMCE1 HELQ RAD51D RFC3 PARP3 CIB1 GAR1 PMS1 CLSPN SMARCE1 POLD1 ERCC1 PER1 ALKBH2 EYA1 TRIP13 ARID1B MTOR RFC2 BAP1 FANCG WRN POLE4 INO80 PCNA NEIL3 MLH3 NSMCE4A NFRKB MSH2 NTHL1 PER3 SMARCB1 DCLRE1A REV3L MDM2 FANCE MVP CCND2 CHAF1A MCRS1 OGG1 SMC6 GTF2H3 SIRT1 RFC4 PBRM1 RAD23A
Column: 41419_2022_5497_MOESM2_ESM.xlsx-TableS3-Genenames; 41419_2022_5497_MOESM2_ESM.xlsx-TableS3-ensembl
Caption: respectively. The 169 DDR genes, which are the focus of this study (Supplementary Table **S3**)  Supplementary Table S3

Genes (5): MSH6 GAPDH HEXIM1 MGMT MSH2
Column: 41419_2022_5497_MOESM1_ESM.pdf-3-Gene
Caption: the treatment by a two-step procedure as illustrated in a flow-chart in Supplemental Fig. **S1**  Supplementary Tables & Figures

Paper: PMC9747918
